Paper: PMC12638015
Source: Rummagene, which extracts columns of genes from supplementary tables. Genes are given as human symbols even where the study used another organism, and not in the table's order.

Column: v1.xml-Table_1-Gene
Genes (26): ABCB1, ABCG2, ATRIP, BRCA1, CCNE2, CCNK, DDB2, ERCC1, FAAP100, FANCF, LIG1, MPG, MUS81, NEIL1, NUDT18, OGG1, PTCHD4, RAD51B, RAD9A, RAPGEF5, RMI1, RTKN, STOX1, TP73, TREX1, XRCC3
